Paper: PMC8012532
Source: Rummagene, which extracts columns of genes from supplementary tables. Genes are given as human symbols even where the study used another organism, and not in the table's order.

Column: fcell-09-646982.nxml--Unnamed_0
Caption: ∗ LRP1 + (0.090089369 ∗ NRG3) + (0.091881101 ∗ SEMA6D) + (−0.138073124 ∗ STAP2) (**Table 1**)  Characteristics of differentially expressed immunity genes (DEIGs) in the risk signatureANXA1IL22IL9RKLRK1LRP1NRG3SEMA6DSTAP2
Genes (8): ANXA1, IL22, IL9R, KLRK1, LRP1, NRG3, SEMA6D, STAP2
